Paper: PMC9908891
Gene lists read by software from the paper's tables and supplementary files (Rummagene). Names were converted to human gene symbols, whatever the organism studied; row order is not kept.

Column: 41598_2023_29529_MOESM3_ESM.xlsx-Up_Regulated-Gene_Symbol
Caption: The list of significantly upregulated proteins in low-fertile bulls is given in Supplementary File **2**  Supplementary Information 2
Genes (36): CSNK2A1 ISCU KRT19 ALDOB ODAD4 PSME4 TEKT5 H3-5 ITIH2 KRT222 TMPRSS13 ZC2HC1B H2BC1 H2AC20 KRT20 IDH3G SOD3 TEKT3 HAGH ATP6V1E2 PYY AKAP4 CIMAP1D RPL35 GALK1 KRT18 NFS1 KRT6C KRT14 H2AJ GLB1L KRT17 SPMAP2 ANG ACADS HMOX2

Column: 41598_2023_29529_MOESM4_ESM.xlsx-Down_Regulated-Gene_Symbol
Caption: from low-fertile bulls revealed that they were involved in 28 BPs, 20 CCs and 1**3**  Supplementary Information 3
Genes (88): CCDC42 CCT7 SNRPD1 CFAP144 ATP5PF ACR NDUFA2 PGK1 ETFB KRT1 TUBA1A PFKP NDUFS5 CFAP210 SLC25A31 NPC2 YWHAH SDHB NDUFB4 UQCRB CPQ CAPZB CLTA TUBB4A NDUFS6 H2BC21 NDUFB1 UQCRQ ELSPBP1 HK1 PDHA2 HADHB RNASE6 PGAM2 FUNDC2 HINT1 LYRM4 NDUFB2 SOD2 GLUL CLU ACOT4 PDHA1 YWHAG FTMT SH3GLB1 IZUMO4 YWHAB ATP6V1G1 ARSA NDUFV2 GLIPR1L1 OCIAD1 ACTL7A FBP1 NDUFB6 COX6B1 RPIA FBP2 RNASE1 SPINK2 LYZL1 AUH MDH2 SPESP1 NDUFB7 AGA DYNLL2 NDUFB10 ACADVL DRC4 CLPP PFN3 AK3 GARIN3 DDT ACRBP LDHAL6B PHTF2 DYNLL1 SPACA5 PDP1 GARIN4 CST3 PGAM1 PPP1CC NSFL1C NUP98

Column: 41598_2023_Article_29529.nxml--Gene_name
Caption: domain-containing protein 42, Tubulin beta-4A chain, Small nuclear ribonucleoprotein, Arylsulfatase A, Cystatin-C, Ribonuclease K6, Profilin-**3**  List of 15 significantly down-regulated proteins in spermatozoa of low-fertile buffalo bullsIZUMO4NUP98ACRBPPDP1NDUFB7DYNLL2DYNLL1CPQPFN3RNASE6CST3ARSASNRPD1TUBB4ACCDC42
Genes (15): PFN3 CST3 PDP1 RNASE6 ACRBP TUBB4A NUP98 SNRPD1 NDUFB7 CPQ ARSA DYNLL1 IZUMO4 CCDC42 DYNLL2
